Source: Rummagene, which extracts columns of genes from supplementary tables. Genes are given as human symbols even where the study used another organism, and not in the table's order.

Genes (8): ICAM1 IL10 IL13 IL17A IL18 IL4 IL5 TNF
Column: pntd.0012345.s006.docx-0-Table_1; pntd.0012345.s006.docx-1-Table_2; pntd.0012345.s006.docx-2-Table_3; pntd.0012345.s006.docx-3-Table_4

Paper: PMC11324146
